Paper: PMC9135696 (part 1 of 2)
Source: Rummagene, which extracts columns of genes from supplementary tables. Genes are given as human symbols even where the study used another organism, and not in the table's order.

Column: mmc6.xlsx-Table_S5-Unnamed_1
Caption: microvessels and 2,494 proteins in the myocardia were identified (Figures 2B–2D; Tables S4 and **S5**)  Table S5. All protein identified in region-resolved microvessels from COVID-19 and non-COVID-19 heart tissue samples by laser microdissection technology, related to Figures 2 and S5
Genes (2204): U2AF2, CTBP1, EEF2, VAPB, SPTLC1, MYL6, IGFALS, GLS, TXNRD1, TAX1BP3, TMSB4X, PEA15, LIN7C, EDF1, GASK1B, CSE1L, DDX42, ADIPOQ, ATP6V1G1, PDCD6IP, HSDL2, ACAT2, LYPLA1, COX7C, SDCBP, TUBA8, EIF5, CLASP2, ALAD, SYNGR2, TRIP6, SLC25A5, UBE2M, CANX, RAD23B, MVP, SFXN4, HSPA1L, H1-4, MRGPRF, ADPRHL1, ABR, UBA6, DEFA5, SRSF1, FTL, CRYAB, QARS1, CAST, CNP, AP3B1, RARRES2, AK3, DNAJB2, EIF6, RNPEP, CAP1, VWA8, NDUFV2, HNRNPL, KRT86, CP, SLC27A3, TTN, CAMK2B, INA, CLIC2, ISOC1, ECPAS, RBBP4, LEMD2, PTBP1, CD44, SVIL, SEC61B, ABHD11, DAZAP1, C1QA, ATP2B4, RAB6A, RUVBL2, HP1BP3, SORBS3, SF3A3, EMILIN2, ITGA7, AP1M1, ALDOA, NUMB, PCOLCE, PFDN6, GSTM2, ACTR3, ETF1, COX6C, PDLIM7, PDGFB, PLG, PLRG1, UQCRH, MGST3, DMGDH, EVPL, MATN2, PLEKHA5, CPT1B, SEPTIN9, GDI1, DYNC1I2, STX7, CPA3, ABLIM1, SERPINF2, LDHA, CHST9, SEC31A, CACNA2D1, ELAVL1, RO60, PMVK, RNASE4, ATP5F1C, SHMT1, CLIC4, GGT5, PRPF8, SAR1B, PGRMC2, MPO, ACOT7, SERPINB12, GLB1, HAGH, APOD, RTRAF, PSMD14, SET, SNX3, MRPL37, LAMTOR1, ASAH1, LOXL1, NDUFS6, RPL3L, CCAR2, RPL18A, TTR, TNNT2, OCIAD1, PRKAR1A, VDAC3, EFEMP2, RNASE3, GIMAP4, EIF5A, RPS24, RPL13A, COQ8A, STEAP4, LNPEP, ETHE1, ACTA1, PSAP, GANAB, TARS3, NDUFS3, GNAI3, METRN, HSPA5, ETFA, ELMOD2, VPS37C, NUDT19, TUBA4A, PLAA, CPS1, PRELP, VCP, DAD1, TMEM198, HBG2, CORO1C, IAH1, ALB, MAOA, ANXA1, PTMA, ATP5IF1, NDUFA13, PLIN1, RPS9, NSF, XRCC5, SDHB, CLEC3B, AHNAK, COQ6, PPP1CB, VPS35L, P4HA1, ARPC3, FAM120A, CHMP4B, CAPZA1, ACTN1, KRT14, LYRM4, PRDX1, MGAT1, ALDOC, C1orf198, MAPRE3, CLUH, RAB21, EPPK1, TMEM143, VPS4B, NDUFB8, ATP5F1A, CORO1A, LIMS1, FKBP2, HHATL, NDUFA7, LTC4S, TLN2, PKP4, CTNNB1, DARS1, PLGRKT, DNM1L, PEBP1, KTN1, MB, BGN, PCBD2, TUBB2A, MOCS2, RPS28, IDH3B, SNX1, MMP2, KDSR, AP2A1, FBLN5, PAM, ABLIM2, TNXB, PLXND1, CNOT12, PSME3, LXN, GSS, COQ3, H6PD, COL4A3, TUBB2B, NFS1, ASPRV1, NDRG4, NDUFA3, PROS1, APOA2, UCHL3, LECT2, UQCRC1, EIF4A1, RPL23A, PAICS, CALR, MYO1C, THRAP3, VWF, HNRNPU, EIF2S1, NID2, MPZL3, IGLL5, HAAO, FERMT2, ANKRD1, SPR, HBQ1, STAB1, ATP1B1, ALDH6A1, GNAI2, TNNC1, SPTAN1, MYH7B, SLC25A24, ALDH3A2, CS, HLA-A, MAPRE1, COQ7, PSMC2, LNPK, ACADS, COBL, RTCB, SCAMP2, SNU13, NLN, IPO7, NDUFA8, PACSIN3, PFAS, DSG1, BLOC1S2, RPL8, PCK2, GSN, CAVIN4, ITGA1, VCL, GRHPR, SURF1, SLC4A3, APCS, MAT2A, TPR, AZU1, TNS2, BAG3, GPT, MFAP5, MGST1, PTPN23, ME3, ACTB, CYB5R3, DDX23, NPNT, MMP28, TPP1, RNH1, KRT71, EXOSC4, CRYL1, HDHD2, CYBRD1, RPL27A, NOTCH3, APOH, HMOX2, S100B, DNAJA3, PRKACA, DPYSL2, ECM1, HSPA4, FBLIM1, CRYZ, CD55, CRIP1, DDI2, MDH2, ALDH5A1, COQ10A, CPNE1, RBPMS2, PFKL, HSPA2, HTRA3, NCLN, PPME1, CCDC124, CRELD1, GNG12, RYR2, RRAD, ATP5PF, TMLHE, IGFBP2, DDX17, C7, TGFBI, NDUFB10, MAT1A, GSTO1, DR1, TLN1, PRG2, SLC2A1, HTRA2, MT-ND4, COL6A1, FBN1, CHCHD2, PPIF, BZW2, EIF3L, VARS1, PLCXD3, MFAP4, MMP23B, CDSN, HNRNPF, LRRC47, PDE12, FMO1, COL1A1, CMBL, LTA4H, NCEH1, RPS25, FLOT2, GYS1, TIMM8A, ENTPD1, XPNPEP1, PDLIM3, MYH1, NDUFS8, NCCRP1, NPTN, CAPZB, RAB2A, FBP1, KARS1, SAFB, HADHA, STAT1, DMPK, KLHL31, COL6A2, UQCRC2, MCEE, PTPN11, SYNPO, NAGK, CKM, GSTK1, MFGE8, DDT, HSP90B1, SERPINA3, ITGA3, GMFB, ILK, EEF1D, NDUFC2, SERPING1, ITIH5, DNAJB11, FKBP1A, ENG, NEFL, AFG3L2, PDIA3, EEF1B2, CRLF1, RDX, TIMM8B, CALCOCO1, CDIPT, ENO2, VDAC1, HDHD5, HMGN4, MACROH2A1, RPS21, DNM2, NCSTN, ADH5, PTPRC, PPT1, CDC42BPB, MYO18A, FLNA, DSG4, LANCL1, TMT1A, KANK2, RBMX, KCTD12, VIM, RPLP0, PDLIM1, ENO1, NT5E, CAPN1, CPVL, PDXP, GALM, P4HB, LARS1, SNCA, MUSTN1, TXNDC17, LAMB1, CTSZ, H1-10, RHOT1, TYMP, BCAM, TUBB6, EIF3A, FAM162A, SNX7, BCAT2, EFHD1, AK1, ACAA2, TRIP10, RUVBL1, ECI1, APOL2, CHP1, PLIN5, CFH, LMAN2, PGLS, IGFBP7, CCT4, RPS4X, PFKM, CAND2, OGDH, UBR4, KLHL8, QSOX1, RACK1, MOGS, PDHB, XIRP1, UNC45A, MAP1A, LPA, KRT77, RDH14, MYH8, TALDO1, SOD1, TTC1, A2M, FAHD1, GMPPB, ISCA2, NARS2, SRP9, UBAP2L, GAPDH, IQSEC1, SLC8A1, CBR4, MYL7, ILF2, AUH, GFUS, MYL3, HRC, SLC27A6, CPQ, CSTB, APOA4, COL28A1, UQCRQ, HSD17B8, CPPED1, C1S, RPS2, DLAT, SERPINB3, MTHFD1, LONP2, NSFL1C, SSH3, PPP1R7, IVD, GPD1, TMEM65, HINT2, PCMT1, NDUFV1, JUP, MEMO1, NDUFA2, HYI, SCAMP1, PLEC, CA2, NAPA, H1-3, PSMD11, PPFIBP1, ARHGDIB, UFC1, SNX27, ANXA5, SPP2, SUGT1, MACF1, CUL1, RAB6B, PDK4, CRTAC1, CMPK1, ACO2, EHD3, UTRN, NEGR1, PPP2R1A, PPP2CA, GMPS, SND1, ATIC, MYH7, FGB, OPLAH, FMOD, LMOD1, ERP44, DNAJC11, ALOX12B, PSMD13, MNDA, BDH1, WNT2B, GFAP, AKR1A1, GNA13, TRAPPC4, SMYD1, MAPRE2, ATP5MF-PTCD1, EPDR1, NAP1L4, HNRNPA1, CLIP1, DECR1, PPP1CA, PGRMC1, MAP1B, SORBS2, ALDH4A1, ATP5MF, PTCD3, KRT8, TPD52L2, HP, COX7A1, MKLN1, PYGL, GNAQ, CALD1, TXLNB, ISG15, KPNA4, GRN, DPT, EPHX2, AP2S1, NDRG1, MT-ND5, ATG3, RPL31, FLII, LGI4, EPRS1, FMN2, ADD3, RAB17, MCAM, H1-0, LTBP1, CCT8, H2BC26, TOP2B, TOLLIP, PCYOX1, PICALM, LOX, HNRNPD, CPNE3, DSG2, PFDN2, COL6A6, ENDOD1, PCBD1, TBC1D17, ANGPTL2, LAMP1, ARHGAP17, CZIB, UNC45B, LUM, POTEF, UQCC2, ENDOG, RPS13, DSP, NIPSNAP3A, TSLIG3A, GMFG, IRGQ, UBXN1, AARS1, BSG, RPL24, MLIP, PA2G4, SCARB2, RPL35, GNB1, KRT82, WARS1, TFAM, YWHAG, BCKDHB, CD14, CKAP4, SKP1, FABP3, ARG1, PSMD5, SERPINA5, LTF, C3, ABCB10, SUN2, HNRNPAB, DLST, NIBAN2, RDH13, DES, JPH2, RPL28, C8orf82, C4BPA, SYNPO2, SRSF11, PTGIS, EHD1, PSMA4, ACACB, SCO1, GNB2, BCS1L, RPL7, ABHD5, ITLN1, CTSG, CTSD, KRT32, ANK2, HBB, TMEM33, ALDH1L1, ANXA2, PTGR3, YWHAE, RPS15A, FGF18, PSMB8, TFG, RPS7, SUCLA2, TNPO1, NSUN2, PRKDC, IDE, SLMAP, TRIM28, RPL23, CMYA5, HMCN1, PLIN3, GOLGA1, HNRNPK, PIGK, HSDL1, DPP7, MYPN, LCP1, ENO3, RAB7A, PAFAH1B2, SNRPE, FLG, C8A, HSPA8, EIF4B, RAB12, MAT2B, RPL3, TCAP, DAP, SLC25A13, NIPSNAP1, TMEM109, MTIF2, TM9SF2, TIMP3, GOT2, PXDN, CCT3, PDIA6, PPP1R13L, PRUNE1, AP2M1, CASQ2, CCS, ALDH8A1, SGCD, H2AC6, MEIOC, SH3BGRL3, KGD4, DMAC2L, PNP, NLRX1, SDHA, EIF3F, PABPC1, ACADM, PSIP1, DHX15, LACTB, NRP1, NIT1, PMPCB, UFL1, ACAD11, EPS8, DDX39B, CTNNA3, ASPH, ACADSB, VPS35, PRDX6, FAHD2A, CRYM, SH3KBP1, SEPTIN2, DSC1, PAFAH1B1, PSMA5, PPA1, TMEM214, ELANE, DDAH2, MGLL, INHBC, PPP2R2A, ALDH3A1, EPB41, ARL6IP5, GCN1, CKMT2, PIP4K2A, CAP2, CAT, MTCH2, SERPIND1, YWHAB, COX4I1, PALM2AKAP2, YWHAH, ACTG1, LMO7, STOM, HSPD1, HARS1, SSR3, PFDN4, SSBP1, PRDX2, RPL34, ASPN, KRT6C, PHKG1, ATP5F1E, PGM5, HK1, ACTN4, CSTA, YWHAQ, COG7, ERLIN2, ARF5, TNNI1, MYDGF, COPB1, ANK3, MAP4, PLP2, RALB, H4C1, NRAP, C8B, PSMB1, GNS, TPPP3, COQ9, CALML5, FIS1, HPD, SRSF7, ABCD3, MICAL3, HNRNPH3, HNRNPA2B1, FUS, UGDH, EZR, TM7SF2, SEMA3C, SURF4, BRK1, IPO5, PROCR, OTUD6B, COX5B, PREP, TMEM43, MYH13, CPT1A, HMGB1, ITIH1, ERP29, HIGD1A, SNCG, SEPTIN10, EIF3D, RAB14, RIPOR1, CSPG4, AGT, ACTR2, TAGLN, NDUFS4, BMP10, MRPL53, NUCLEOLIN, MMP9, FN1, DNAJB6, EHD4, DYNC1LI2, SFXN3, GNAO1, CEP126, KRT5, AGRN, TMEM263, ACOX3, S100A8, ME2, MACROD1, HSD17B4, ABCF1, ELOB, THSD4, CD36, SF3B3, TMEM11, MADCAM1, AKR1B1, COL5A2, APOB, AZGP1, ALDH1A2, USP5, SFXN1, NUP107, DDX21, SYNCRIP, CALU, SUCLG2, MPST, SEC24B, NUCKS1, NIBAN1, PTGES3, TMOD3, H1-2, CNN3, XIRP2, S100A7, PDK3, PPP1CC, NDUFB9, RAB4A, TOMM70, ECI2, GPNMB, PLS3, SNX5, VCAN, CYB5B, SRSF3, GAPVD1, NUDT8, EIF4A3, SYNM, EEF1A2, OLFML3, PODN, HDGF, SNTB2, NADK2, VTN, OBSCN, ADSL, NCKAP1, NAPRT, NFU1, PAFAH1B3, SSRP1, SNRPF, TMTC2, SIGMAR1, MAEL, SYPL1, CFL2, PCNA, CMC1, NIPSNAP3B, RNASEH2C, AIP, STXBP1, HDHD3, ANXA11, ADIRF, LMAN1, KRT18, CXCL12, C4B, IFIT1, VDAC2, ATAD1, APOM, DERA, FN3K, SSR4, PDGFRB, HIBCH, RAB8B, NUMA1, ACSF2, STIP1, POSTN, DBN1, OSTF1, CCT5, NDUFA10, LSM2, VWA5A, GART, MAOB, PTPA, LDHB, FARSB, ACOT1, PTX3, APOA1, CNBP, CLIC1, PSMA6, MYL6B, RPS12, QDPR, CUTA, KPNA3, DDOST, SON, LAMC1, IDH1, MYBPHL, DCTN4, HNRNPM, SOD3, MRPL19, MRPS28, VPS29, CYC1, IGF2R, S100A9, FLOT1, TBCB, CYB5A, PPM1F, RCN3, PSMB4, RPL4, RPL7A, PSMD1, RPS18, ACSS3, ACYP2, YKT6, KRT33B, GET3, MT-ND2, PRKAR2A, RIDA, SGCA, FCGRT, PGAM1, ABCB7, TUBA1B, AKR7A2, MPC1, DDAH1, ISYNA1, MLEC, L2HGDH, LPCAT3, RCN1, TPM4, NNT, CDH13, KRT17, NDUFS2, NPPA, PSMC4, SEC16A, BKGD, SEC23A, DUSP23, HSPB7, RPL10A, COX7A2, MRPS23, FOLR2, DPP9, BUB3, SLC25A11, HEBP2, DCN, OXSR1, ACADVL, SEC24A, STUB1, CAMK2D, SUN1, COL5A3, MGST2, DNPEP, LGALS3BP, CTNND1, ATPAF1, SSUH2, APOOL, ERAP1, C5, COXFA4, STT3B, PGM1, ALDH1A1, HSPH1, DMTN, OLA1, ARL2, FASN, COPG1, PC, CDH2, DDX6, RPL9, YWHAZ, COL4A4, HBA2, SEC24C, EHD2, SEPTIN7, MAPK1IP1L, SACM1L, DHX9, CAPG, RPL38, CTNNA1, SMC1A, ELN, SORD, HTRA1, H3-7, SNTA1, LPP, ANXA6, ATP6V1B2, ITGA2B, RAB5A, CPT2, SQOR, TWF1, LAMTOR4, TFRC, SNRNP200, BANF1, PGP, GSTM3, ACTR1A, ACOT11, ACTBL2, CLTC, SPARCL1, MYLK, NHLRC2, ALDH1B1, SUOX, CTBP2, IL17D, NDUFB4, H2AC21, OLFML1, SLPI, AIMP1, PDXK, NEXN, RAC2, PRKAG1, DYNC1H1, ARHGDIA, EPS15, ALDH7A1, OTUB1, OXCT1, ALOX5AP, MAPK3, SNX12, KIF13A, VWA1, CSRP3, ICAM1, SORBS1, PABPC4, LARP1, ADAMTS4, PPIA, SNRPD3, LAMA2, UBA3, EIF4A2, WNT9B, ATP5MK, PDCD4, RPS23, SRL, NME3, ACTA2, NUTF2, SPON1, NDUFAB1, UBE2V1, UBL4A, FILIP1L, GDI2, NDRG2, HLA-B, INHBE, RPS19, PYGM, CCT7, HMGB2, CSRP1, ALDOB, TBCA, KRTAP11-1, QKI, RPS3A, MAP2, NAMPT, BLVRA, KRT84, SBSPON, ARPC5, SNX2, OSTC, LIMCH1, PDHX, TKFC, KRT23, ANG, LYZ, SRPX, IMPA1, CLIC5, NACA, TUBB4B, EIF3E, SELENBP1, PRMT5, MTARC2, C1QBP, F12, SRPX2, ILF3, ASS1, KRT83, AEBP1, CA1, KRT16, TMX2, CRK, ZYX, HBD, NPLOC4, CBR1, ATP5ME, CASP14, TPM3, NARS1, AKR1C4, PDIA4, SBDS, ANK1, ACSS1, EEF1G, RRAS, PFDN1, PHB1, CDS2, ECHDC2, PRPH, MECP2, SERPINB9, LMOD2, C1R, AHCY, CFHR1, ATP5F1B, PFN1, MYOZ2, PCBP1, SEMA3B, PHLDB1, PITRM1, CD9, PSMA1, PLBD1, SCFD1, THUMPD1, TMEM212, IQGAP1, PTPRA, RPL13, NDUFA5, KLHL41, STOML2, ANP32A, LAMA5, SCCPDH, STAT5A, KRT13, RPS14, PGLYRP2, LRRC40, HSP90AA1, SLC25A20, DHCR7, ACAD9, PDPR, WNK1, CAPN2, GLRX, MARCKS, TRIM32, TAGLN2, TTLL12, TM9SF4, AASDHPPT, HSPB8, KIF5B, KRT78, PLOD1, PLD3, RAB23, TARDBP, CHST14, NNMT, ARPC2, TGM1, FBLN2, KRT6A, RPL18, ARPC5L, PSMB2, RETN, GAA, BDH2, OGN, MYH4, MYH3, ARCN1, CCDC3, GGCT, KLKB1, BPGM, RSU1, MYL4, ABI1, SFPQ, CKB, UBR3, NCAM1, TOM1L2, ACOT9, WDR1, RPL35A, EEA1, EIF3K, DNAJB4, HSD17B6, PDLIM5, HRNR, FXYD1, UBE2V2, FAF2, SNX18, MYH6, POF1B, RPS8, NAP1L1, MYOF, SERPINH1, LONP1, ESYT2, CD163, CRIP2, FLG2, ITGAV, GPX1, GALE, ITGB1, PARVA, SFRP1, IMMT, SUCLG1, TF, NDUFB7, RPL6, ALDH9A1, NUDT4, STAT3, PCCA, ATP6V0A1, CKMT1A, UCHL1, UGGT1, FUBP1, CDC37, PSPC1, L1CAM, RAB11B, PHGDH, CA3, KPRP, HADH, PGAM2, PLIN4, SMTN, KRT10, MRI1, PKM, PPP1R12B, PRKG1, XRCC6, MYL2, FABP5, CAPZA2, TXNDC5, ACOT13, PSMD4, COPS4, NEFM, ROCK1, PALLD, ARFIP1, HACL2, PSMC1, COA3, GC, KHSRP, SERPINA1, CAVIN3, KRT80, ACP1, OPA1, AP2B1, VPS26A, ABI3BP, H1-5, CTHRC1, VPS13C, LGALS7, CTTN, F13A1, HSD17B10, LDB3, NDUFA12, MT-ATP6, CNDP2, KIF20B, UQCRB, TCERG1, RPL36, HNRNPH1, DERL1, SAR1A, KRT2, NONO, FKBP3, ACAT1, COX6B1, COMP, IGFBP3, UCHL5, C9, HADHB, MCCC1, DGLUCY, BST1, ABHD14B, TRA2A, RPS26, UGP2, NUDT21, RAB5C, NUBPL, GRB2, TPPP, GNMT, TXN, EXT1, EMD, OPA3, COL14A1, RPS16, PSMB5, UQCC1, FGG, TOM1, IDH3G, PGD, ECHDC1, PRR12, SEC22B, PRAF2, IARS2, MMRN2, KNG1, PPIB, UQCRFS1, MYOZ1, FGA, TMED10, VKORC1L1, EXOSC3, RMND1, LBP, NTMT1, SPCS2, DYSF, NDUFB2, BAX, STMN1, PTER, GNE, TSN, PRSS23, ASL, TPM2, PSMD3, ORM1, HDLBP, DHRS7, RAB5B, POTEI, UFD1, PSMC5, HBA1, COL18A1, EMILIN3, CDC5L, CRAT, CD81, FLNB, SOD2, PACSIN2, SCRN1, PDLIM4, MBNL1, SLC12A6, IMPDH2, ARMC1, PSMD2, MYOM1, DAG1, DKK3, MFAP2, ATP5PD, CAV1, SERPINA4, COPB2, CCT2, CCN5, PBXIP1, APEH, FUBP3, PURA, ACACA, NDUFA11, STT3A, DCXR, HUWE1, PDK1, SLC25A12, TRIM47, PSMA7, RPL10, RAN, SLC4A1, HNRNPA3, SAMHD1, LETM1, CAPNS1, RHOC, RPN1, NDUFS1, CYCS, GTPBP1, NDUFB6, PML, LGALS1, MYH11, NECTIN2, NOL3, LRG1, DUSP3, PLPBP, SDHD, TIMMDC1, C1QC, IST1, SUSD2, GNG2, ATAD3A, C17orf58, EML3, ECHS1, TKT, VASP, NAXE, HNRNPC, COL4A1, ABCA8, SPATA20, FTH1, NEK9, SLC44A2, ALOX15, LRBA, ATP2A2, TPI1, SLC44A1, HPX, CD93, FH, PSMA2, RPL5, MCM3, S100A6, CYRIB, RBP4, RPL14, HPRT1, DKK2, MST1, PKP2, NDUFB5, LYPLAL1, NDUFA9, STRN3, CFD, MIF, BST2, REEP5, EFHD2, SORT1, LMNB1, TSTD1, S100A11, SERPINF1, PSMD7, CMA1, SEPTIN8, SHMT2, HSPB6, LMNA, ACAD8, ITGA5, SLC25A6, LDHD, RAB1B, MTFR1L, UBE2R2, ECHDC3, CSDE1, RBM39, FBLN1, SETD7, COL4A2, DDX3X, PON1, PDAP1, IRF2BP2, TMED4, CCDC141, TNS1, B2M, LRPAP1, CLNS1A, THY1, USP15, PPIL3, APOE, LGALS3, HAL, COL5A1, GSTT1, AGMAT, RPS6, HSPA12A, IFT27, TIMM13, TIMP1, TSLIG1, H2BC13, MLYCD, PDCD5, ITGA6, KRT7, S100A4, PRDX3, NDUFA6, GBE1, SH3BGRL, FAF1, GPI, BLVRB, TPM1, NID1, CHCHD3, OAS3, UBA1, PLA2G2A, CTSB, SPTA1, DHRS4, ERGIC1, CNN1, AIFM1, TNNI3, SNTB1, SMIM20, DLD, KPLCE, HGS, PSMA3, AAMDC, WFS1, SULF1, KRT85, GNPDA1, PIP, ITIH4, HSPA12B, SRM, NDUFB11, PGM2, CSDC2, CAVIN1, PARK7, RRBP1, APMAP, MAGOHB, LCLAT1, PNPO, ADRM1, PSMC3, COL8A1, RPS3, RPS5, PCYT1A, PSMD6, RPL11, HNRNPA0, HIBADH, AK2, AGL, ACLY, HSP90AB1, LIPE, AKR1C2, ARL3, ROCK2, NCKIPSD, PITHD1, HNRNPDL, CAND1, ADK, MAVS, MDH1, NPEPPS, BHMT, COPS7A, GSDMA, MYH9, ZC3HAV1, LAMA4, SLC27A1, COL1A2, ERH, DTNA, RPL29, COL3A1, CLTB, GPX4, DSTN, ADCY5, THBS1, EIF2B5, GALK1, EGFL7, ARFGAP2, MSRB2, PPP5C, HYOU1, VPS18, SLC2A4, HSD17B12, ATP6V1A, TCP1, ITGB4, USP9X, TMX4, MFN2, PKIA, FLNC, GRPEL1, GLUD1, GSTZ1, AMBP, SARS1, LSS, PEF1, RPL30, PLOD3, VBP1, ADSS1, CLINT1, NIT2, EML1, TSPO, PEPD, PTGR1, EML2, TANGO2, CES2, GSR, SERPINC1, ANXA4, ACO1, MYL9, HSPB3, FAH, PRDX5, MX1, CAMK2G, TMED9, LSM3, PTGFRN, C6, PRDX4, PTGDS, POR, SERPINB6, CFL1, ACAA1, EMILIN1, KRT36, ATP1A2, MACROH2A2, KRT35, MPZ, DDX5, HTATSF1, DCTN1, SPTB, GYG1, A1BG, VAPA, ARHGAP1, DSC3, AKAP1, PYGB, HSPB1, FUCA1, PPP3CA, DDRGK1, ANXA7, SERPINB1, RPS20, PCBP2, RER1, SMPX, MYOT, FECH, JCHAIN, SYNPO2L, MGP, TNC, SEPTIN11, ATP5F1D, FBN2, KPNB1, PLCL1, GLRX5, CD47, ALDH2, EIF2S2, DYNLL1, PGK1, PCOLCE2, GLUL, PPP1R14C, PSMB3, MAN2C1, SRRM2, PSMD9, PTGES2, TRAP1, PRKAA1, TMOD1, ATP9A, VAT1, ECH1, PCCB, DCD, PDHA1, HRG, ECSIT, ABHD16A, CLU, ESD, CRP, MYL10, LRP1, ITIH2, PFKP, KRT1, RPL21, ADH1B, ETFB, ARPC1A, MYLK3, NAXD, MYOC, MYOM3, F9, ARHGAP6, MAL2, MMUT, RRAS2, MAP3K20, RPSA, SLC25A4, MYH14, CRKL, MYO1B, PRKCSH, PMM2, CHMP1B, DBI, ESYT1, RAC1, OAF, PTK2, PNPLA6, DENR, EPHX1, DMD, EIF4H, FXN, ATP5PB, AFG1L, CYFIP1, NEBL, IBA57, CCDC80, PNPT1, TST, MRC1, DCTN3, ANKRD2, HSPG2, TGFB1I1, GNAS, CSRP2, SLC25A3, HNRNPR, PSMD8, PCYT2, TMPO, PAWR, HSPE1, PARP1, MRPL23, ORM2, COL12A1, EIF3B, F2, PGAM5, EFEMP1, RPS11, TUFM, PPP1R12A, SBSN, XPNPEP3, LAMB2, SRI, NUCB1, GNA11, SGCG, SRSF2, GSTP1, SCAMP3, NDUFB1, TIMM9, PHB2, PLIN2, KRT6B, DIABLO, RIT1, THBS4, PPP1R12C, SEC63, MYBPC1, LAMTOR3, PLTP, FAU, ME1, AHSG, EPB42, ACTN2, EPB41L2, SEC11A, ABCF3, RTN4, HLA-C, LRRC20, VPS33B, ACSL1, TGM2, FABP4, G6PD, NDUFS5, MSN, RARS1, HSPA9, MAPK1, CYB5R1, PSMC6, RPLP2, BAG2, PRXL2A, MCCC2, FSCN1, PSME1, FERMT3, CILP, EPM2AIP1, DDX1, DBT, LAP3, OBSL1, SDHAF2, LIMS2, SLC27A4, UBE2N, PECAM1, PDCD10, SRPRA, AK4, MYBPC3, PSMB6, LASP1, LRPPRC, CES1, SPTBN1, CORO1B, MRPL17, CHDH, GSTM1, TRA2B, ETFDH, RAB10, MPC2, KRAS, MTDH, STAU1, STX4, TMSB10, NIPSNAP2, GOT1, IDH2, NDUFB3, STING1, ATP1A1, FXR1, KRT31, PRG4, CDV3, RTCA, ADD1, USO1, RECQL, SAMM50, FHL1, TUBB, SF3B2, ATP5MG, APPL1, TXNL1, YARS1, CPB2, CCT6A, UBQLN2, RPL12, TJP1, SPCS3, COX5A, COL21A1, GPX3, PABPN1, PANK4, MBP, DCTN2, COL6A3, TBC1D4, CSK, NPM1, TARS1, HLA-DRA, TINAGL1, LTBP2, AIDA, LMNB2, MAGT1, CD2AP, RPL19, GFM1, GPD2, TIMM44, ARL1, RAB18, ITIH3, COPA, CAVIN2, AOC3, KRT19, COL15A1, ARPC1B, SEC13, IDH3A, FHL2, ANXA3, APOO, GLO1, RANBP1, CDH5, LTBP4, C8G, CIRBP, MYOM2, ARF4, C1QB, AMPD2, KRT9, SERPINE2, HINT1, MT-CO2, GCDH, SNRPD1, EIF4G1, MYH10, METAP2, TBC1D9B, DPYSL3, TOR1AIP1, GPD1L, NES, CISD1, RCC2, DDB1, ACAN, DTYMK, RBM14, PALM, ATP5PO, MYADM
